Source: Rummagene, which extracts columns of genes from supplementary tables. Genes are given as human symbols even where the study used another organism, and not in the table's order.

Genes (8): ATP5PF, F10, F2, F3, F5, F7, F8, F9
Column: pharmaceutics-15-02640.nxml--Run_Code
Caption: The evaluation of the prepared films’ physicomechanical properties is provided in **Table 3**  Physical characterization of the prepared RSV-FDF batchesF1F2F3F4F5F6F7F8F9F10

Paper: PMC10675329
